Source: Rummagene, which extracts columns of genes from supplementary tables. Genes are given as human symbols even where the study used another organism, and not in the table's order.

Genes (1384): AAAS AANAT ABCB6 ABCB8 ABCB9 ABCC2 ABCD1 ABHD11 ABHD14A ABHD17A ACAD10 ACADS ACADVL ACAP3 ACBD4 ACCS ACOT8 ACY1 ACYP1 ADAMTS10 ADAT3 ADCK5 ADGRB1 ADHFE1 ADPRS ADRM1 AFMID AFP AGAP3 AGAP4 AGPAT2 AGRP AGTRAP AIFM2 AIFM3 AK2 AKAP8L AKR1A1 AKR1C3 AKT1S1 ALDH3A1 ALDOA ALG3 ALKBH4 ALKBH6 AMDHD2 AMIGO3 ANAPC11 ANGPTL4 ANKHD1-EIF4EBP3 ANKRD16 ANKRD37 ANKRD39 ANKRD54 ANKS3 ANKZF1 AP1M1 AP4M1 AP5Z1 APBA3 APBB3 APOC2 APOF APRT ARF5 ARFGAP1 ARFIP2 ARHGEF10L ARID5A ARL16 ARL6IP4 ARMC6 ARMH1 ASGR1 ASIC3 ASIP ASL ASNS ASPSCR1 ATAD3A ATF4 ATF5 ATG4B ATG4D ATOX1 ATP13A1 ATP2C2 ATP5F1E ATP5MC2 ATP5ME ATP5MF ATP6V1C2 ATP6V1F ATXN7L2 AUP1 AURKAIP1 AURKC B3GAT3 B3GNT4 B4GALT2 B4GALT7 B9D1 B9D2 BABAM1 BACC1 BAD BANF1 BBLN BCAN BCAP31 BCAT2 BCL3 BCL7C BCO2 BCS1L BGLAP BID BLOC1S1 BLVRB BNIP1 BNIPL BOLA3 BOP1 BORCS8 BRAT1 BRI3 BRMS1 BSG BTBD2 BUD23 BUD31 C11orf98 C12orf57 C16orf95 C19orf25 C19orf53 C19orf67 C1QTNF12 C1QTNF4 C1orf105 C1orf122 C1orf159 C1orf35 C1orf50 C1orf53 C22orf15 C6orf136 C8orf76 C8orf82 CA6 CABP7 CAPN10 CAPN12 CAPS CARD19 CARHSP1 CARS2 CATSPER1 CAVIN3 CBLN3 CBX8 CBY1 CC2D1A CC2D1B CCDC106 CCDC107 CCDC12 CCDC124 CCDC137 CCDC157 CCDC159 CCDC163 CCDC167 CCDC183 CCDC24 CCDC28B CCDC40 CCDC61 CCDC74A CCDC74B CCM2 CCNQ CD151 CD63 CD7 CDC34 CDHR4 CDK10 CDK16 CDK2AP2 CDK5 CDK5RAP3 CDKN2A CDPF1 CEBPB CENPS-CORT CENPT CENPW CERS4 CETN2 CFAP100 CFAP298 CFAP410 CFAP90 CFAP96 CFAP99 CHCHD5 CHCHD6 CHID1 CHKB CHLSN CHMP2A CHMP4A CHST13 CHTF18 CIAO2B CIAO3 CIB1 CIMAP1B CIMIP2B CISD3 CLASRP CLBA1 CLDND2 CLIC3 CLN3 CLPP CLTB CMC2 CMTM2 CNGB1 CNPY2 COA3 COA4 COA8 COASY COL23A1 COMMD4 COMMD5 COMMD7 COMT COPE COPS5 COPS6 COPS7B COPS9 COQ4 COQ8B CORO7 CORT COX14 COX17 COX19 COX6A1 COX6C COX7C COXFA4L2 CPSF1 CPSF4 CPSF4L CRACR2B CROCC CRYAB CRYBB2 CRYGS CSKMT CSNK2B CSTPP1 CTBP1 CTSA CTU1 CTU2 CWC15 CYBA CYBC1 CYC1 CYP21A2 CYP3A5 D2HGDH DAZAP1 DBI DCST2 DDA1 DDAH2 DDIT3 DDTL DDX11 DDX39A DDX41 DDX49 DDX51 DDX56 DEAF1 DECR1 DECR2 DEF8 DENND2D DENND6B DESI1 DGAT1 DGCR6 DGCR6L DGKZ DGUOK DHRS3 DHRS4L2 DHX34 DHX58 DKKL1 DLX4 DMAP1 DNAAF8 DNAJB2 DNAJC17 DNAJC4 DOHH DPCD DPM2 DPM3 DPP9 DRAP1 DTX2 DTYMK DUS1L DUS3L DUSP23 DUSP28 DVL1 DXO DYNLL1 DYNLRB1 DYNLT1 DYNLT2B DYRK4 E4F1 EBP ECH1 ECHDC2 EFHD2 EFNA1 EFNA3 EFNA4 EGLN2 EIF3I EIF4EBP3 EIF5A EIF6 ELMO3 ELMOD3 ELOB ELOC ELOF1 EMD EMG1 ENGASE ENKD1 ENTPD6 EPN1 EPOR EPS8L2 ERI3 ERLN ESRP2 ESRRA ETV2 EVA1C EXOSC1 EXOSC4 EXOSC5 FAAH FAAP100 FAAP20 FADS3 FAHD2A FAM174C FAM177B FAM186A FAM193B FAM20C FAM222A FAM229A FAM234A FAM3A FAM50A FAM89B FASTK FASTKD4 FAU FBF1 FBRSL1 FBXL6 FBXL8 FBXO16 FBXO17 FBXO44 FBXO6 FBXW5 FCAMR FGFR4 FGFRL1 FHIP2B FHIT FITM1 FKBP11 FKBP2 FKBP8 FLAD1 FLOT1 FLT3LG FLYWCH2 FMR1NB FN3K FOXRED1 FRS3 FSD1 FTL G0S2 G6PC3 GAD1 GADD45GIP1 GAL3ST1 GALE GALK1 GAMT GAPDH GARIN5A GATD1 GEMIN7 GFER GFPT2 GFUS GGTLC1 GIPC1 GLRX GLRX2 GMPPA GMPPB GNAS GNAZ GNB1L GNLY GNPTG GOLGA8S GPAA1 GPHRA GPHRB GPI GPR137 GPR153 GPR35 GPRIN1 GPS1 GPX1 GPX4 GRINA GRTP1 GSDMD GSS GSTK1 GTF3A GTPBP3 GUK1 H2AJ H3C2 H4C11 HAAO HAGH HAUS5 HAUS7 HAX1 HCFC1R1 HCN3 HCST HDAC10 HEMK1 HES7 HEXD HGH1 HHIPL2 HIGD2A HIGD2B HM13 HMBS HMG20B HMGCL HMOX2 HNRNPAB HOMER3 HPN HRAS HSBP1L1 HSCB HSD17B10 HSD17B14 HSD3B7 HSF1 HSPB1 HSPB2 HSPB8 HSPBP1 HSPE1 HYI IAH1 IDH3G IDUA IFI30 IFRD2 IFT22 IFT25 IFT43 IGFLR1 IL17RC IL22RA1 IL23A IL34 ILKAP IMP4 INAFM1 INO80B INO80E INSL3 INTS11 IPO13 IPO4 IQANK1 IQCC IRF3 IRF5 IRF7 ISG20 ISOC2 ITGAE ITIH2 ITPA JMJD4 JMJD8 JOSD2 JPH1 JPT1 JTB KCNJ4 KDELR3 KHDC3L KHK KIF22 KISS1 KLHDC4 KLHDC9 KLHL17 KMT5C KRI1 KRT18 KRT8 KRTAP5-1 KRTCAP2 KXD1 L3HYPDH LAMTOR2 LAMTOR4 LBX2 LCN12 LENG9 LHPP LIN37 LIN7B LMAN2 LMF1 LMF2 LMNTD2 LONP1 LPAR2 LPCAT1 LRMDA LRRC23 LRRC46 LRRC61 LRRC75B LRWD1 LSM10 LSM7 LTBR LY6E LYG2 LYPLA2 LYRM1 LZTS2 MAD2L2 MAF1 MANBAL MANF MAP1LC3A MAP2K2 MAP6D1 MAPK15 MAPRE3 MAST2 MBD3 MBOAT4 MCEE MCRIP1 MCRS1 ME3 MEA1 MECR MED11 MED25 METRN METTL1 METTL17 METTL22 METTL26 MFSD12 MGAT4B MIB2 MICOS13 MIEN1 MIIP MIP MITD1 MIX23 MLF2 MLST8 MLYCD MMAB MMP24OS MNMIP1 MNX1 MOGS MOK MOSPD3 MOV10 MPG MPND MPST MPV17 MPV17L2 MRGBP MRM1 MROH1 MROH6 MRPL14 MRPL17 MRPL18 MRPL20 MRPL21 MRPL24 MRPL28 MRPL36 MRPL38 MRPL40 MRPL43 MRPL51 MRPL52 MRPL53 MRPL55 MRPL58 MRPS11 MRPS12 MRPS15 MRPS24 MRPS25 MRPS26 MRPS34 MRTO4 MSRB1 MSTO1 MSX2 MT-ATP6 MT-ATP8 MT-CO2 MT-CO3 MT-CYB MT-ND1 MT-ND2 MT-ND3 MT-ND4 MT-ND4L MT1F MT1G MTERF3 MTFP1 MTG2 MTX1 MUS81 MUTYH MVK MXD3 MYDGF MYG1 MYL11 MYL5 MYL6B MYPOP MZT2A MZT2B NAA10 NAA60 NABP2 NAGPA NARF NAT9 NAXE NBL1 NCBP2AS2 NCLN NDUFA11 NDUFA12 NDUFA7 NDUFAF3 NDUFAF5 NDUFAF6 NDUFB10 NDUFB11 NDUFB2 NDUFB4 NDUFB7 NDUFC1 NDUFS5 NDUFS6 NDUFS7 NECAB3 NELFE NENF NEURL2 NFKB2 NFKBIB NFKBIE NHERF1 NHP2 NIT1 NIT2 NME2 NME3 NME4 NMRAL1 NNMT NOC4L NOL12 NOL3 NOP10 NOP16 NOP2 NOPCHAP1 NOSIP NPAS2 NPEPL1 NPIPA1 NPRL2 NPRL3 NR1H2 NR2C2AP NR2F6 NRSN2 NSMCE1 NSUN5 NT5C NUBP2 NUDC NUDT1 NUDT14 NUDT17 NUDT22 NUMBL NUTF2 NXT1 OAF OAZ1 OCEL1 OGG1 OPRD1 ORAI3 ORMDL2 OSGEP OSGIN1 OST4 P2RX4 P3H1 P4HB P4HTM PABPC1L PABPN1 PAM16 PANO1 PANX3 PARK7 PARP10 PARP6 PAXX PCBD1 PCBP4 PCED1A PCGF1 PDCD5 PDZD11 PDZD7 PDZK1IP1 PEDS1 PEMT PERM1 PET100 PEX14 PEX16 PEX6 PFDN2 PFDN5 PFDN6 PFKFB4 PGAM5 PGAP6 PGLS PGP PHB2 PHETA1 PHKA2 PHKG2 PHLDA2 PHPT1 PHYKPL PICK1 PIDD1 PIGQ PIGU PIGZ PISD PLA1A PLA2G1B PLA2G6 PLAC1 PLAC8L1 PLEKHA5 PLEKHF1 PLEKHJ1 PLEKHN1 PLOD1 PLOD3 PLPP5 PMF1 PMF1-BGLAP PNKD PNKP POFUT2 POLD2 POLD4 POLDIP2 POLR1C POLR1H POLR2E POLR2H POLR2I POLR2J POLR2L POLRMT POMGNT1 POMZP3 POP5 POP7 POU3F2 PPCDC PPDPF PPEF1 PPFIA4 PPIA PPIAL4G PPIB PPIE PPIH PPOX PPP1R14B PPP1R16A PPP1R1A PPP1R35 PPP1R37 PPP1R3F PPP2R3B PPP4C PQBP1 PRADC1 PRDM7 PRDX5 PREB PRH1 PRKRIP1 PRMT1 PRMT7 PRPF31 PRR13 PRR14 PRR22 PRR5 PRSS55 PSENEN PSMB3 PSMB4 PSMB6 PSMC3 PSMC4 PSMD13 PSMD4 PSME2 PSMG3 PSMG4 PSORS1C1 PTCD1 PTDSS2 PTOV1 PTRH2 PUF60 PUS1 PUSL1 PYCARD PYCR2 PYCR3 PYM1 QPCTL QTGAL QTRT1 R3HDM4 RAB11FIP3 RAB24 RAB26 RAB40C RAB4B RAB5IF RAB6B RABAC1 RABEP2 RACK1 RAD9A RALY RANGRF RARRES2 RASSF4 RASSF7 RBCK1 RBFOX3 RBIS RBKS RBM42 RBP5 RBPJL RBPMS RBX1 RCC1L RCCD1 RDH16 RECQL5 RER1 RETN REX1BD REXO1 RFC2 RFC4 RFNG RFXANK RGS14 RHBDD2 RHBDD3 RHBDF2 RHBDL1 RHEX RHOD RHOT2 RITA1 RNASEH2C RNASEK RNF126 RNF181 RNF187 RNF215 RNF7 RNPEPL1 ROGDI ROMO1 RP9 RPL13 RPL18 RPL18A RPL19 RPL26L1 RPL27A RPL28 RPL29 RPL30 RPL36 RPL36A RPL37 RPL37A RPL38 RPL6 RPL8 RPLP0 RPLP1 RPLP2 RPP21 RPS11 RPS15 RPS16 RPS19 RPS19BP1 RPS2 RPS20 RPS21 RPS26 RPS28 RPS6KB2 RPS8 RPS9 RPSA RPUSD1 RPUSD3 RRAS RRBP1 RRP1 RRP12 RRP9 RSAD1 RSRP1 RTKN RTL8A RTN4R RUVBL2 S100A1 S100A11 S100A13 S100A16 S100A6 SACK1H SAMD1 SARNP SARS2 SAT2 SCMH1 SCNM1 SCNN1D SCO2 SCRIB SCRN2 SCTR SDF2L1 SDF4 SDHAF1 SDHAF2 SDSL SEC14L2 SEC61B SELENOH SELENOM SELENOO SERF2 SERGEF SERINC2 SETD4 SETD6 SF3A2 SF3B5 SFI1 SFXN4 SFXN5 SGF29 SGSH SGSM3 SGTA SH2B1 SH2B2 SH2D5 SH3BGRL3 SH3GLB2 SHARPIN SHFL SHMT2 SHROOM1 SIL1 SIRT6 SIRT7 SLC12A9 SLC16A3 SLC17A9 SLC19A1 SLC1A5 SLC22A1 SLC25A1 SLC25A19 SLC25A22 SLC25A28 SLC25A37 SLC25A39 SLC29A4 SLC2A4RG SLC33A2 SLC34A2 SLC35B1 SLC35G5 SLC35H1 SLC37A4 SLC39A13 SLC39A14 SLC50A1 SLC52A2 SLC5A6 SLC5A9 SLC61A1 SLC66A1 SLC67A1 SLC6A8 SLC75A1 SLX1B SLX9 SMCO4 SMG9 SMIM1 SMIM26 SMIM29 SMPD2 SMUG1 SNORC SNRNP25 SNRNP35 SNRNP70 SNRPA SNRPA1 SNRPB SNRPD2 SNRPF SNRPG SNTA1 SNX22 SOCS1 SOD1 SPAG4 SPATA20 SPATA33 SPC25 SPEF1 SPG7 SPINT2 SPPL2B SPR SPSB2 SQSTM1 SRA1 SREBF1 SRM SRPRB SRRT SS18L2 SSBP1 SSBP4 SSH3 SSR4 ST3GAL3 STAR STARD10 STOML1 STX10 STX4 STXBP2 STYXL1 SUGP1 SULT1A1 SULT1C2 SULT4A1 SWI5 SWSAP1 SYCE1L SYNGR2 TACO1 TAF10 TAF1C TAF7L TARBP2 TBC1D3B TBC1D7 TBCB TBL3 TCEA3 TCIRG1 TECR TELO2 TEX22 TEX264 TFAP4 TFPT THAP3 THAP4 THAP7 THAP8 THBS3 THOC6 THOP1 TIGD5 TIMM13 TIMM17B TIMM44 TIMM50 TMA7 TMCO6 TMED3 TMED9 TMEM116 TMEM120A TMEM120B TMEM129 TMEM134 TMEM138 TMEM143 TMEM147 TMEM150A TMEM160 TMEM161A TMEM175 TMEM176A TMEM176B TMEM177 TMEM184A TMEM198 TMEM200B TMEM205 TMEM208 TMEM214 TMEM219 TMEM222 TMEM234 TMEM258 TMEM259 TMEM266 TMEM270 TMEM42 TMEM44 TMEM53 TMEM54 TMEM81 TMEM86B TMEM9 TMIGD2 TMSB10 TMT1B TMUB1 TNFRSF10B TNFRSF12A TNFRSF14 TNIP2 TNNI2 TOM1 TOMM40 TONSL TOR3A TP53I13 TPRA1 TPSG1 TRABD TRAF4 TRAIP TRAPPC1 TRAPPC14 TRAPPC2L TREML1 TRIB3 TRIM41 TRIM47 TRIP13 TRIP6 TRIR TRMT1 TRMT112 TRMT2A TRMT61A TRMU TRNAU1AP TRPT1 TSACC TSEN54 TSFM TSLIG1 TSLIG3C TSNARE1 TSPAN17 TSPAN4 TSPO TSR3 TSSC4 TTC38 TTC39A TTLL13 TUBA4A TUBA8 TUBG1 TUT1 TXNL4A TXNRD2 TYK2 TYSND1 U2AF1L4 UBE2J2 UBE2M UBL5 UBQLNL UBXN11 UBXN6 UCN UFSP1 ULK1 ULK3 UNC119 UPK2 UPK3B UQCC2 UQCC3 UQCC6 UQCR10 UQCR11 UQCRC1 UROC1 UROD UROS USE1 USF1 USP21 USP35 UXT VARS2 VCX3B VEGFB VKORC1 VPS28 VPS4A VPS9D1 VSIG1 VWA5B2 WASHC1 WBP1 WDR13 WDR18 WDR45 WDR74 WDR83 WDR90 WFIKKN1 WRAP73 XTBD1 YBEY YBX3 YDJC YIF1A YIPF2 YJU2 YJU2B YPEL3 ZBTB17 ZBTB48 ZC3H3 ZC3HC1 ZDHHC19 ZDHHC8 ZFAND2A ZFAND2B ZFTRAF1 ZHX1-C8orf76 ZMAT5 ZMIZ2 ZMYND19 ZNF205 ZNF335 ZNF341 ZNF358 ZNF408 ZNF414 ZNF428 ZNF444 ZNF446 ZNF511 ZNF513 ZNF517 ZNF524 ZNF579 ZNF580 ZNF593 ZNF688 ZNF692 ZNF775 ZNF787 ZNF837 ZNHIT1 ZNHIT2 ZNRD2
Column: 41598_2018_20217_MOESM8_ESM.xlsx-Downregulated-Unnamed_1
Caption: in the SMARCA2-high with respect to the SMARCA2-low tumors (Supplementary Fig. S2; Supplementary Table **S9**)  Supplementary Table S9

Genes (645): AADAC ABAT ABCA6 ABCA8 ABCA9 ABCB11 ABCB4 ABCC6 ABCC9 ABHD2 ABHD6 ABTB2 ACAA2 ACACB ACAD11 ACADL ACADM ACAT1 ACMSD ACOX2 ACSL1 ACSM2A ACSM2B ACSM3 ACSM5 ACY3 ACYP2 ADGRL4 ADH1B ADH1C ADH4 ADH6 ADHFE1 ADI1 ADRA1A ADRA1B AGL AGXT AK3 AKAP6 AKR1C8 AKR7A3 AKR7L ALAD ALDH2 ALDH5A1 ALDH6A1 ALDH9A1 AMOTL2 ANGPTL1 ANGPTL3 ANKRD37 ANXA10 AOX1 APBB2 APCS APOA5 APOC1 APOC4 APOL6 AQP9 AR ARFIP1 ARHGAP42 ARHGEF12 ARHGEF26 ARL2BP ARL6IP5 ARSD ASPDH ATL1 ATOH8 ATOSA ATP11C ATP8B4 ATXN7L1 AUTS2 AZGP1 B2M BAAT BCKDHA BCKDHB BHMT2 BMAL1 BMPR2 BOK BPHL BRD10 BTN3A3 C10orf143 C16orf46 C1QL3 C1RL C1S C3 C3orf85 C4BPA C4BPB C5 C6 C8A C8B CAAP1 CADM1 CAMK1D CAPS2 CASS4 CAT CATSPERE CBR4 CCDC158 CCDC171 CCDC196 CCDC71L CCT6B CD302 CD81 CDC14B CDC37L1 CDC42BPA CDNF CDO1 CDYL2 CES2 CES3 CES4A CES5A CFAP57 CFHR2 CFHR4 CFI CHD9 CHP1 CIDEB CIPC CITED2 CLCN3 CLDN2 CLEC1A CLEC3B CLIC4 CLMN CLPX CLYBL CMTR2 COBLL1 COPZ2 COQ9 CPB2 CPEB2 CPEB3 CPED1 CPN2 CPS1 CPT1A CPT2 CRAT CREBL2 CRY2 CRYL1 CRYZ CSAD CTBS CTSO CTXND1 CYB5A CYB5D1 CYB5D2 CYP2C8 CYP2C9 CYP2E1 CYP2U1 CYP39A1 CYP3A4 CYP4A11 CYP4A22 CYP4F11 CYP4F2 CYP4F3 CYP4V2 CYP8B1 CYYR1 DAAM2 DAB1 DAO DBT DCXR DDI2 DDX60 DENND4C DEPDC5 DEPDC7 DHODH DHTKD1 DHX58 DIP2C DMGDH DMRTA1 DNAJB9 DNAJC25 DPF3 DSG1 DYRK3 DYSF ECHDC2 ECHS1 ECM2 EDEM1 EDNRB EFCAB6 EGLN1 EHBP1 EHHADH EIF2AK4 EMCN EPM2A ERMAP ERRFI1 ESR1 ETFA ETFBKMT ETFDH ETFRF1 ETNPPL EXPH5 F11 F8 F9 FAAH FAM107A FAM13A FAM149A FAM180A FAS FAT1 FBXL3 FBXL5 FBXO8 FGD4 FHIP2A FLT1 FMO2 FMO3 FRMD7 FSD2 FYN FZD4 GABARAPL1 GADD45A GALNT15 GANC GARNL3 GBE1 GC GCDH GFOD2 GLIPR1L1 GLIPR1L2 GLYAT GLYATL1 GNA14 GNE GNG12 GNG7 GOLGA8K GOT2 GPHN GPR155 GPT GPT2 GRAMD1C GREM2 GRHPR GTF2IRD2 GYS2 H6PD HADH HAGH HAO1 HBP1 HDAC6 HERC3 HERPUD1 HGD HIBADH HINT2 HIPK2 HIVEP1 HLA-B HLF HLX HMGCL HMGCS2 HMGN5 HOMER2 HPD HPR HPX HSD17B4 HSD17B6 HTR2A IAPP IDS IFIT2 IGF1 IKZF2 IL13RA1 IL6ST IQGAP2 IRS1 ISY1-RAB43 ITFG1 ITPR1 ITPR2 IVD JDP2 KANK1 KANK3 KAT2B KATNAL1 KCNJ8 KDR KIAA0825 KIAA2012 KIF17 KL KLF11 KLF9 KLHDC1 KLHL15 KLHL2 KLHL20 KLHL8 KLKB1 KNG1 LAP3 LATS2 LCN6 LDHD LEPROT LHPP LIPG LNX2 LONP2 LRRFIP1 LYST MAMDC2 MAN1C1 MAOA MAOB MAP3K7CL MARCHF8 MASP2 MAT1A MBL2 MBNL2 MDFIC MFAP3L MGST1 MIA3 MICAL2 MID2 MINDY3 MLYCD MMAA MMP24 MMRN2 MOCS1 MOGAT1 MOSMO MPDZ MTARC2 MTHFD1 MTHFS MTM1 MXI1 MYLK MYO1B MYOZ2 N4BP2L1 NAALADL2 NAP1L5 NAT1 NAT2 NCR1 NDRG2 NDUFAF1 NEK1 NFIA NFIB NFIC NFILZ NFIX NIPSNAP3A NKIRAS1 NLRP6 NMRK1 NMT2 NNT NOSTRIN NPR3 NR1I2 NR3C1 NR3C2 NRIP1 NRP1 NT5C1B NUBPL NUDT13 OGDHL OSBPL1A OTC PABIR1 PABIR3 PAH PALM2AKAP2 PANX1 PAPSS2 PARP9 PBLD PCK2 PCSK6 PCYOX1 PDE2A PDGFC PDK4 PDLIM5 PECR PER1 PER2 PEX11G PGM1 PGRMC1 PHKB PI4K2B PID1 PIK3R1 PINK1 PIPOX PITPNM2 PKD2 PLCG2 PLG PLPP3 PLPP6 PNPLA7 PON1 PON3 POR PPARA PPARGC1A PPL PPM1K PRKAG2 PROX1 PRRG1 PSD3 PTPN21 PTPRB PTPRD PXDC1 PXMP2 QDPR RALGAPA1 RAMP3 RANBP10 RANBP6 RAP1GDS1 RAPGEF2 RASGEF1B RBL2 RBP4 RBP5 RDH16 RDH5 REPS2 RESF1 RETSAT RGN RIC1 RIDA RMDN2 RNASE4 RNF125 RNF144B ROBO4 RORA RORC RTP3 RUNDC3B RUSF1 S1PR1 SALL1 SAR1B SAT1 SAV1 SAXO4 SCARF1 SCN4A SCP2 SDHB SEC14L2 SEC14L3 SEC24B SECISBP2L SELENBP1 SENP8 SEPSECS SERPINC1 SERPINF1 SERPING1 SETD7 SH2D1B SH3BP4 SH3BP5 SH3D19 SHMT1 SIAE SLC10A1 SLC13A5 SLC16A2 SLC1A1 SLC1A2 SLC23A2 SLC26A4 SLC27A2 SLC27A5 SLC31A1 SLC31A2 SLC35A3 SLC35D1 SLC38A2 SLC38A4 SLC41A2 SLC46A3 SLC4A4 SLC6A16 SLCO1B1 SLCO1B3-SLCO1B7 SLCO2A1 SMAD1 SMARCA2 SMIM14 SNAPC3 SNED1 SNX19 SOCS2 SORBS2 SORD SORL1 SP100 SPATA18 SPATA31H1 SPPL2A SPRY3 SRD5A1 SRL SRR ST3GAL6 ST6GAL1 ST6GALNAC3 STARD5 STAT6 STBD1 STOM SUCLG2 SULT1B1 SUMO4 SUN2 SVIL TAB2 TAPT1 TAT TBC1D8B TBC1D9 TEAD1 TEC TFR2 TGFBR2 TGFBR3 TIAM1 TIMP3 TK2 TLCD4 TM6SF2 TMEM150C TMEM192 TMEM232 TMEM47 TMOD1 TMT1A TOPORS TOR1AIP1 TPMT TPPP2 TPRG1 TRANK1 TRAPPC8 TRIM2 TRPM7 TSC22D1 TSC22D3 TSHZ2 TSTD2 TTC36 TTC39B TTC9 TTPA TUT7 TXK TXNIP UBXN10 UGP2 UGT1A4 UGT2B7 UPB1 USP12 USP38 VSTM4 VWA8 VWF VXN WDPCP WDR44 WLS WWC2 ZBTB20 ZBTB21 ZBTB38 ZC3H13 ZCCHC24 ZEB1 ZFP1 ZMYND12 ZNF175 ZNF25 ZNF385B ZNF425 ZNF625 ZNF680 ZNF699 ZNF770 ZNF844 ZRANB1 ZYG11B
Column: 41598_2018_20217_MOESM5_ESM.xlsx-Upregulated-Supplementary_Table_S6_List_of_genes_upregulated_in_SMARCA2-high_versus_the_SMARCA2-low_Liver_hepatocellular_Carcinoma_LIHC_tumors
Caption: 1027 genes were downregulated, in SMARCA2-high versus SMARCA2-low tumors (Supplementary Fig. S2; Supplementary Table **S6**)  Supplementary Table S6

Genes (646): AADAC ABAT ABCA6 ABCA8 ABCA9 ABCB11 ABCB4 ABCC6 ABCC9 ABHD2 ABHD6 ABTB2 ACAA2 ACACB ACAD11 ACADL ACADM ACAT1 ACMSD ACOX2 ACSL1 ACSM2A ACSM2B ACSM3 ACSM5 ACY3 ACYP2 ADGRL4 ADH1B ADH1C ADH4 ADH6 ADHFE1 ADI1 ADRA1A ADRA1B AGL AGXT AK3 AKAP6 AKR1C8 AKR7A3 AKR7L ALAD ALDH2 ALDH5A1 ALDH6A1 ALDH9A1 AMOTL2 ANGPTL1 ANGPTL3 ANKRD37 ANXA10 AOX1 APBB2 APCS APOA5 APOC1 APOC4 APOL6 AQP9 AR ARFIP1 ARHGAP42 ARHGEF12 ARHGEF26 ARL2BP ARL6IP5 ARSD ASPDH ATL1 ATOH8 ATOSA ATP11C ATP8B4 ATXN7L1 AUTS2 AZGP1 B2M BAAT BCKDHA BCKDHB BHMT2 BMAL1 BMPR2 BOK BPHL BRD10 BTN3A3 C10orf143 C16orf46 C1QL3 C1RL C1S C3 C4BPA C4BPB C5 C6 C8A C8B CAAP1 CADM1 CAMK1D CAPS2 CASS4 CAT CATSPERE CBR4 CCDC158 CCDC171 CCDC196 CCDC71L CCT6B CD302 CD81 CDC14B CDC37L1 CDC42BPA CDNF CDO1 CDYL2 CES2 CES3 CES4A CES5A CFAP57 CFHR2 CFHR4 CFI CHD9 CHP1 CIDEB CIPC CITED2 CLCN3 CLDN2 CLEC1A CLEC3B CLIC4 CLMN CLPX CLYBL CMTR2 COBLL1 COPZ2 COQ9 CPB2 CPEB2 CPEB3 CPED1 CPN2 CPS1 CPT1A CPT2 CRAT CREBL2 CRY2 CRYL1 CRYZ CSAD CTBS CTSO CTXND1 CYB5A CYB5D1 CYB5D2 CYP2C8 CYP2C9 CYP2E1 CYP2U1 CYP39A1 CYP3A4 CYP4A11 CYP4A22 CYP4F11 CYP4F2 CYP4F3 CYP4V2 CYP8B1 CYYR1 DAAM2 DAB1 DAO DBT DCXR DDI2 DDX60 DENND4C DEPDC5 DEPDC7 DHODH DHTKD1 DHX58 DIP2C DMGDH DMRTA1 DNAJB9 DNAJC25 DPF3 DSG1 DYRK3 DYSF ECHDC2 ECHS1 ECM2 EDEM1 EDNRB EFCAB6 EGLN1 EHBP1 EHHADH EIF2AK4 EMCN EPM2A ERMAP ERRFI1 ESR1 ETFA ETFBKMT ETFDH ETFRF1 ETNPPL EXPH5 F11 F8 F9 FAAH FAM107A FAM13A FAM149A FAM180A FAS FAT1 FBXL3 FBXL5 FBXO8 FGD4 FHIP2A FLT1 FMO2 FMO3 FRMD7 FSD2 FYN FZD4 GABARAPL1 GADD45A GALNT15 GANC GARNL3 GBE1 GC GCDH GFOD2 GLIPR1L1 GLIPR1L2 GLYAT GLYATL1 GNA14 GNE GNG12 GNG7 GOLGA8K GOT2 GPHN GPR155 GPT GPT2 GRAMD1C GREM2 GRHPR GTF2IRD2 GYS2 H6PD HADH HAGH HAO1 HBP1 HDAC6 HERC3 HERPUD1 HGD HIBADH HINT2 HIPK2 HIVEP1 HLA-B HLF HLX HMGCL HMGCS2 HMGN5 HOMER2 HPD HPR HPX HSD17B4 HSD17B6 HTR2A IAPP IDS IFIT2 IGF1 IKZF2 IL13RA1 IL6ST IQGAP2 IRS1 ISY1-RAB43 ITFG1 ITPR1 ITPR2 IVD JDP2 KANK1 KANK3 KAT2B KATNAL1 KCNJ8 KDR KIAA0825 KIAA2012 KIF17 KL KLF11 KLF9 KLHDC1 KLHL15 KLHL2 KLHL20 KLHL8 KLKB1 KNG1 LAP3 LATS2 LCN6 LDHD LEPROT LHPP LIPG LNX2 LONP2 LRRFIP1 LYST MAMDC2 MAN1C1 MAOA MAOB MAP3K7CL MARCHF8 MASP2 MAT1A MBL2 MBNL2 MDFIC MFAP3L MGST1 MIA3 MICAL2 MID2 MINDY3 MLYCD MMAA MMP24 MMRN2 MOCS1 MOGAT1 MOSMO MPDZ MT-CYB MT-ND4L MT-ND5 MTARC2 MTHFD1 MTHFS MTM1 MXI1 MYLK MYO1B MYOZ2 N4BP2L1 NAALADL2 NAP1L5 NAT1 NAT2 NCR1 NDRG2 NDUFAF1 NEK1 NFIA NFIB NFIC NFIX NIPSNAP3A NKIRAS1 NLRP6 NMRK1 NMT2 NNT NOSTRIN NPR3 NR1I2 NR3C1 NR3C2 NRIP1 NRP1 NT5C1B NUBPL NUDT13 OGDHL OSBPL1A OTC PABIR1 PABIR3 PAH PALM2AKAP2 PANX1 PAPSS2 PARP9 PBLD PCK2 PCSK6 PCYOX1 PDE2A PDGFC PDK4 PDLIM5 PECR PER1 PER2 PEX11G PGM1 PGRMC1 PHKB PI4K2B PID1 PIK3R1 PINK1 PIPOX PITPNM2 PKD2 PLA2G2C PLCG2 PLG PLPP3 PLPP6 PNPLA7 PON1 PON3 POR PPARA PPARGC1A PPL PPM1K PRKAG2 PROX1 PRRG1 PSD3 PTPN21 PTPRB PTPRD PXDC1 PXMP2 QDPR RALGAPA1 RAMP3 RANBP10 RANBP6 RAP1GDS1 RAPGEF2 RASGEF1B RBL2 RBP4 RBP5 RDH16 RDH5 REPS2 RESF1 RETSAT RGN RIC1 RIDA RMDN2 RNASE4 RNF125 RNF144B ROBO4 RORA RORC RTP3 RUNDC3B RUSF1 S1PR1 SALL1 SAR1B SAT1 SAV1 SAXO4 SCARF1 SCN4A SCP2 SDHB SEC14L2 SEC14L3 SEC24B SECISBP2L SELENBP1 SENP8 SEPSECS SERPINC1 SERPINF1 SERPING1 SETD7 SH2D1B SH3BP4 SH3BP5 SH3D19 SHMT1 SIAE SLC10A1 SLC13A5 SLC16A2 SLC1A1 SLC1A2 SLC23A2 SLC26A4 SLC27A2 SLC27A5 SLC31A1 SLC31A2 SLC35A3 SLC35D1 SLC38A2 SLC38A4 SLC41A2 SLC46A3 SLC4A4 SLC6A16 SLCO1B1 SLCO2A1 SMAD1 SMARCA2 SMIM14 SNAPC3 SNED1 SNX19 SOCS2 SORBS2 SORD SORL1 SP100 SPATA18 SPATA31H1 SPPL2A SPRY3 SRD5A1 SRL SRR ST3GAL6 ST6GAL1 ST6GALNAC3 STARD5 STAT6 STBD1 STOM SUCLG2 SULT1B1 SUMO4 SUN2 SVIL TAB2 TAPT1 TAT TBC1D8B TBC1D9 TEAD1 TEC TFR2 TGFBR2 TGFBR3 TIAM1 TIMP3 TK2 TLCD4 TM6SF2 TMEM150C TMEM192 TMEM232 TMEM47 TMOD1 TMT1A TOPORS TOR1AIP1 TPMT TPPP2 TPRG1 TRANK1 TRAPPC8 TRIM2 TRPM7 TSC22D1 TSC22D3 TSHZ2 TSTD2 TTC36 TTC39B TTC9 TTPA TUT7 TXK TXNIP UBXN10 UGP2 UGT1A4 UGT2B7 UPB1 USP12 USP38 VSTM4 VWA8 VWF VXN WDPCP WDR44 WLS WWC2 ZBTB20 ZBTB21 ZBTB38 ZC3H13 ZCCHC24 ZEB1 ZFP1 ZMYND12 ZNF175 ZNF25 ZNF385B ZNF425 ZNF625 ZNF680 ZNF699 ZNF770 ZNF844 ZRANB1 ZYG11B
Column: 41598_2018_20217_MOESM5_ESM.xlsx-Upregulated-Unnamed_1
Caption: 1027 genes were downregulated, in SMARCA2-high versus SMARCA2-low tumors (Supplementary Fig. S2; Supplementary Table **S6**)  Supplementary Table S6

Genes (701): AACS ABHD12 ABHD3 ACACA ACBD6 ACRV1 ACYP1 ADA ADAT2 ADISSP ADSL AIFM3 AKR1C3 ALOX12B ALYREF ANAPC7 ANGEL1 ANLN ARHGAP11A ARHGAP39 ARID3A ARID3B ARMC7 ARMCX6 ASF1B ASNS ASPM ATAD3A ATAD3B ATAD5 ATIC ATP5MC1 ATP5MC2 AUNIP AURKA B4GALT2 B4GALT7 B9D1 BARD1 BCAS4 BCL2L12 BCORL1 BEND3 BEX2 BFSP2 BIRC5 BLM BLMH BOD1 BOP1 BORA BRCA2 BRIX1 BUB1 BUB1B C11orf98 C20orf96 C4orf46 C5orf63 C6orf163 C8orf33 CABP7 CAPG CARD10 CASKIN1 CBX1 CBX6 CCDC134 CCDC136 CCDC137 CCDC183 CCNA2 CCNB1 CCNB2 CCNE1 CCNF CCT5 CCT6A CDC20 CDC25A CDC25B CDC25C CDC45 CDC6 CDC7 CDCA2 CDCA3 CDCA4 CDCA5 CDCA7 CDCA8 CDK1 CDK4 CDK5R1 CDT1 CENPA CENPE CENPF CENPH CENPI CENPK CENPL CENPM CENPO CENPU CENPW CEP131 CEP250 CEP55 CERS5 CFAP45 CHAF1A CHAF1B CHD3 CHEK2 CHMP4C CIP2A CIT CKAP2 CKAP2L CKLF CKMT1A CLGN CMTM7 CNBD2 CNOT11 CNTD1 COA3 COPRS CPNE9 CRB2 CRYBG2 CSKMT CTU1 DBF4 DBNDD2 DCAF13 DDX11 DDX39A DEPDC1 DEPDC1B DHX34 DIAPH3 DLGAP5 DLK2 DNA2 DNAH14 DNAJC4 DNMT1 DNMT3A DRAP1 DSCC1 DSN1 DTL DUS1L E2F1 E2F2 E2F5 EEF1E1 EIF3B EIF3D EIF4EBP1 EME1 EMG1 ENTREP3 ERCC6L ESPL1 EVA1B EXO1 EXOSC4 EZH2 FAM110A FAM171A2 FAM216A FAM222A FAM241B FANCD2 FANCE FANCG FANCI FBF1 FBL FBXO46 FBXO5 FEN1 FGFR4 FHL3 FKBP10 FKBP11 FLVCR1 FOXM1 FRAS1 FTL FTSJ3 FUCA2 GAPDH GAS2L3 GDPD1 GEMIN7 GINS1 GINS2 GINS3 GIT1 GNPDA1 GPC3 GPR19 GPRC5D GPSM2 GRK6 GRPEL2 GTF3A GTF3C6 GTSE1 H2AX H2AZ1 HASPIN HDAC11 HDAC2 HELLS HGH1 HJURP HMGA1 HMGN1 HNRNPA1L2 HPDL HRAS HROB HSBP1L1 HSF1 HSF2 HSF2BP IFI27L2 IFI30 IGF2BP1 IGF2BP2 IKBKE IL12A IL17B IL27RA IMMP1L IMPDH2 INCENP INTS8 IPO4 IRF3 JMJD6 JPT1 KCNE5 KIAA0930 KIAA1614 KIF11 KIF14 KIF15 KIF18A KIF18B KIF20A KIF20B KIF23 KIF2C KIF4A KIFC1 KNSTRN KNTC1 KPNA2 KRABD3 KRTDAP LGI4 LIG1 LIMD2 LINGO1 LMNB1 LMNB2 LMO3 LRRC1 LSM2 LSM4 LSR LZTS2 MAD2L1 MAF1 MAGED1 MAGED4 MAPKAPK3 MARCKS MARCKSL1 MCM10 MCM2 MCM3 MCM4 MCM6 MCM7 MCM8 METTL1 MEX3A MICAL1 MIS18A MISFA MKI67 MMD MMS22L MNMIP1 MPP4 MPP7 MPZL1 MRGBP MRPL12 MRPL53 MRPS23 MSH2 MSI1 MTBP MTFR2 MTHFD1L MYBL2 MYL6B MZT1 NALF2 NANOS1 NAP1L1 NARF NAT9 NCAPD2 NCAPG NCAPG2 NCAPH NCKAP5L NDC80 NDUFS6 NECAB3 NECTIN1 NEK2 NEK8 NEURL3 NFATC2 NMB NME1 NOL11 NOL4L NOP2 NOP56 NPAS1 NPM1 NPM3 NR6A1 NREP NRSN2 NT5C NTAQ1 NUDT1 NUF2 NUP210 NUP85 NUSAP1 NXT1 ODAD1 OIP5 OLA1 OPRL1 ORC1 ORC6 OSBP2 P2RX4 P3H4 PA2G4 PABPC1L PAFAH1B3 PAK4 PAQR7 PARPBP PCLAF PCSK9 PCYOX1L PDCD2L PDCD5 PDE6A PDE7A PDE9A PDRG1 PDSS1 PDZD7 PEDS1 PELP1 PES1 PFDN4 PFKFB4 PGBD1 PGP PGS1 PHETA1 PHF19 PIF1 PIGU PKMYT1 PKN1 PKN3 PLCB1 PLCB3 PLEKHG2 PLEKHH1 PLK1 PLK4 PLXNC1 PM20D2 POLD1 POLE2 POLQ POLR1G POU2AF3 PPARG PPIAL4A PPM1M PPP1R35 PPT2 PQBP1 PRC1 PRDM5 PRELID2 PRKCD PRMT1 PRMT2IP PRPF6 PRR11 PRR19 PRR36 PRR7 PSPH PTDSS2 PTRH2 PTTG1 PUS1 PUS7 PUSL1 PYCR1 QPCT QRFP QTGAL RAB3IL1 RAB42 RAC3 RACGAP1 RACK1 RAD51 RAD51AP1 RAD51C RAD54B RAD54L RALY RAN RANBP1 RAPGEFL1 RASSF3 RBIS RBL1 RCC1 RCC2 RCN1 RDM1 RECQL4 REXO4 RFC2 RGS19 RHNO1 RINL RMI2 RNASEH2A RNASEH2C RNF144A RNFT2 RPL13A RPL14 RPL17 RPL18 RPL19 RPL23 RPL23A RPL24 RPL27 RPL27A RPL28 RPL29 RPL30 RPL32 RPL35A RPL36A RPL37 RPL38 RPL39 RPL5 RPL6 RPL7 RPL7A RPL8 RPLP0 RPLP2 RPS10 RPS11 RPS12 RPS14 RPS16 RPS18 RPS19 RPS19BP1 RPS2 RPS20 RPS21 RPS23 RPS24 RPS26 RPS27A RPS3 RPS5 RPS7 RPS8 RPS9 RPSA RRM2 RRP1 RRP12 RRP7A RRP9 RTKN RTKN2 RUMY1 RUMY3 RUMY4 RUSC1 SAAL1 SAC3D1 SALL2 SAMD10 SCRIB SDF2L1 SEC61G SEMA4G SF3A2 SFI1 SGO1 SGO2 SH2B2 SH3BP1 SKA1 SKA3 SKP2 SLC12A5 SLC12A9 SLC25A19 SLC25A39 SLC26A11 SLC27A3 SLC29A2 SLC36A1 SLC50A1 SLC52A2 SLC66A1 SLC68A1 SLCO4C1 SMARCB1 SMARCD1 SMPD2 SNF8 SNRPA SNRPA1 SNRPB SNRPD1 SNRPD2 SNRPE SNRPF SOX12 SOX9 SPAG5 SPATA24 SPATC1L SPATS2 SPC24 SPC25 SPDL1 SPINDOC SPIRE2 SPMIP4 SPSB2 SRC SRM SRRT SRSF12 SSBP4 STARD6 STIL STIP1 STMN1 STX1A SULT1C2 SUPT3H SUSD1 SYNGR2 TAF1D TCF3 TCF7L1 TCOF1 TEAD4 TEDC2 TEN1 TFAP2E TFAP4 TGIF2 THAP8 THOC3 THOC5 TICRR TIGD1 TIMCC TIMELESS TK1 TLCD1 TMC2 TMED3 TMED9 TMEM101 TMEM106C TMEM121B TMEM141 TMEM147 TMEM201 TMEM237 TMEM278 TMEM97 TMEM98 TNFRSF4 TOMM40 TOMM40L TONSL TOP1MT TOP2A TOP6BL TPD52L2 TPX2 TRAF5 TRAIP TRIM28 TRIM59 TRIM65 TRIM71 TRIP13 TRIP6 TRMT1 TRMT112 TRMU TROAP TSEN54 TSPAN10 TTK TTLL4 TUBA1B TUBA1C TWNK TXNL4A TYMS TYRO3 TYSND1 UBD UBE2C UBE2S UBE2T UBE3D UCK2 UHRF1 UNC119 UNK UQCC3 UQCC6 UTP18 VEGFB VPS25 VRK1 WASF1 WDHD1 WDR4 WDR62 WDR76 WNK4 WSCD1 XRCC2 XRCC3 XTBD1 YDJC YWHAZ ZAR1L ZBTB12 ZHX1-C8orf76 ZNF233 ZNF239 ZNF296 ZNF391 ZNF496 ZNF581 ZNF589 ZNF70 ZNF74 ZNF787 ZNF850 ZWINT ZYX
Column: 41598_2018_20217_MOESM5_ESM.xlsx-Downregulated-Supplementary_Table_S6_List_of_genes_downregulated_in_SMARCA2-high_versus_the_SMARCA2-low_Liver_hepatocellular_Carcinoma_LIHC_tumors
Caption: 1027 genes were downregulated, in SMARCA2-high versus SMARCA2-low tumors (Supplementary Fig. S2; Supplementary Table **S6**)  Supplementary Table S6

Genes (703): AACS ABHD12 ABHD3 ACACA ACBD6 ACRV1 ACYP1 ADA ADAT2 ADISSP ADSL AIFM3 AKR1C3 ALOX12B ALYREF ANAPC7 ANGEL1 ANLN ARHGAP11A ARHGAP11B ARHGAP39 ARID3A ARID3B ARMC7 ARMCX6 ASF1B ASNS ASPM ATAD3A ATAD3B ATAD5 ATIC ATP5MC1 ATP5MC2 AUNIP AURKA B4GALT2 B4GALT7 B9D1 BARD1 BCAS4 BCL2L12 BCORL1 BEND3 BEX2 BFSP2 BIRC5 BLM BLMH BOD1 BOP1 BORA BRCA2 BRIX1 BUB1 BUB1B C11orf98 C20orf96 C4orf46 C5orf63 C6orf163 C8orf33 CABP7 CAPG CARD10 CASKIN1 CBX1 CBX6 CCDC134 CCDC136 CCDC137 CCDC183 CCNA2 CCNB1 CCNB2 CCNE1 CCNF CCT5 CCT6A CDC20 CDC25A CDC25B CDC25C CDC45 CDC6 CDC7 CDCA2 CDCA3 CDCA4 CDCA5 CDCA7 CDCA8 CDK1 CDK4 CDK5R1 CDT1 CENPA CENPE CENPF CENPH CENPI CENPK CENPL CENPM CENPO CENPU CENPW CEP131 CEP250 CEP55 CERS5 CFAP45 CHAF1A CHAF1B CHD3 CHEK2 CHMP4C CIP2A CIT CKAP2 CKAP2L CKLF CKMT1A CLGN CMTM7 CNBD2 CNOT11 CNTD1 COA3 COPRS CPNE9 CRB2 CRYBG2 CSKMT CTU1 DBF4 DBNDD2 DCAF13 DDX11 DDX39A DEPDC1 DEPDC1B DHX34 DIAPH3 DLGAP5 DLK2 DNA2 DNAH14 DNAJC4 DNMT1 DNMT3A DRAP1 DSCC1 DSN1 DTL DUS1L E2F1 E2F2 E2F5 EEF1E1 EIF3B EIF3D EIF4EBP1 EME1 EMG1 ENTREP3 ERCC6L ESPL1 EVA1B EXO1 EXOSC4 EZH2 FAM110A FAM171A2 FAM216A FAM222A FAM241B FANCD2 FANCE FANCG FANCI FBF1 FBL FBXO46 FBXO5 FEN1 FGFR4 FHL3 FKBP10 FKBP11 FLVCR1 FOXM1 FRAS1 FTL FTSJ3 FUCA2 GAPDH GAS2L3 GDPD1 GEMIN7 GINS1 GINS2 GINS3 GIT1 GNPDA1 GPC3 GPR19 GPRC5D GPSM2 GRK6 GRPEL2 GTF3A GTF3C6 GTSE1 H2AX H2AZ1 HASPIN HDAC11 HDAC2 HELLS HGH1 HJURP HMGA1 HMGN1 HNRNPA1L2 HPDL HRAS HROB HSBP1L1 HSF1 HSF2 HSF2BP IFI27L2 IFI30 IGF2BP1 IGF2BP2 IKBKE IL12A IL17B IL27RA IMMP1L IMPDH2 INCENP INTS8 IPO4 IRF3 JMJD6 JPT1 KCNE5 KIAA0930 KIAA1614 KIF11 KIF14 KIF15 KIF18A KIF18B KIF20A KIF20B KIF23 KIF2C KIF4A KIFC1 KNSTRN KNTC1 KPNA2 KRABD3 KRTDAP LGI4 LIG1 LIMD2 LINGO1 LMNB1 LMNB2 LMO3 LRRC1 LSM2 LSM4 LSR LZTS2 MAD2L1 MAF1 MAGED1 MAGED4 MAPKAPK3 MARCKS MARCKSL1 MATR3 MCM10 MCM2 MCM3 MCM4 MCM6 MCM7 MCM8 METTL1 MEX3A MICAL1 MIS18A MISFA MKI67 MMD MMS22L MNMIP1 MPP4 MPP7 MPZL1 MRGBP MRPL12 MRPL53 MRPS23 MSH2 MSI1 MTBP MTFR2 MTHFD1L MYBL2 MYL6B MZT1 NALF2 NANOS1 NAP1L1 NARF NAT9 NCAPD2 NCAPG NCAPG2 NCAPH NCKAP5L NDC80 NDUFS6 NECAB3 NECTIN1 NEK2 NEK8 NEURL3 NFATC2 NMB NME1 NOL11 NOL4L NOP2 NOP56 NPAS1 NPM1 NPM3 NR6A1 NREP NRSN2 NT5C NTAQ1 NUDT1 NUF2 NUP210 NUP85 NUSAP1 NXT1 ODAD1 OIP5 OLA1 OPRL1 ORC1 ORC6 OSBP2 P2RX4 P3H4 PA2G4 PABPC1L PAFAH1B3 PAK4 PAQR7 PARPBP PCLAF PCSK9 PCYOX1L PDCD2L PDCD5 PDE6A PDE7A PDE9A PDRG1 PDSS1 PDZD7 PEDS1 PELP1 PES1 PFDN4 PFKFB4 PGBD1 PGP PGS1 PHETA1 PHF19 PIF1 PIGU PKMYT1 PKN1 PKN3 PLCB1 PLCB3 PLEKHG2 PLEKHH1 PLK1 PLK4 PLXNC1 PM20D2 POLD1 POLE2 POLQ POLR1G POU2AF3 PPARG PPIAL4A PPM1M PPP1R35 PPT2 PQBP1 PRC1 PRDM5 PRELID2 PRKCD PRMT1 PRMT2IP PRPF6 PRR11 PRR19 PRR36 PRR7 PSPH PTDSS2 PTRH2 PTTG1 PUS1 PUS7 PUSL1 PYCR1 QPCT QRFP QTGAL RAB3IL1 RAB42 RAC3 RACGAP1 RACK1 RAD51 RAD51AP1 RAD51C RAD54B RAD54L RALY RAN RANBP1 RAPGEFL1 RASSF3 RBIS RBL1 RCC1 RCC2 RCN1 RDM1 RECQL4 REXO4 RFC2 RGS19 RGS5 RHNO1 RINL RMI2 RNASEH2A RNASEH2C RNF144A RNFT2 RPL13A RPL14 RPL17 RPL18 RPL19 RPL23 RPL23A RPL24 RPL27 RPL27A RPL28 RPL29 RPL30 RPL32 RPL35A RPL36A RPL37 RPL38 RPL39 RPL5 RPL6 RPL7 RPL7A RPL8 RPLP0 RPLP2 RPS10 RPS11 RPS12 RPS14 RPS16 RPS18 RPS19 RPS19BP1 RPS2 RPS20 RPS21 RPS23 RPS24 RPS26 RPS27A RPS3 RPS5 RPS7 RPS8 RPS9 RPSA RRM2 RRP1 RRP12 RRP7A RRP9 RTKN RTKN2 RUMY1 RUMY3 RUMY4 RUSC1 SAAL1 SAC3D1 SALL2 SAMD10 SCRIB SDF2L1 SEC61G SEMA4G SF3A2 SFI1 SGO1 SGO2 SH2B2 SH3BP1 SKA1 SKA3 SKP2 SLC12A5 SLC12A9 SLC25A19 SLC25A39 SLC26A11 SLC27A3 SLC29A2 SLC36A1 SLC50A1 SLC52A2 SLC66A1 SLC68A1 SLCO4C1 SMARCB1 SMARCD1 SMPD2 SNF8 SNRPA SNRPA1 SNRPB SNRPD1 SNRPD2 SNRPE SNRPF SOX12 SOX9 SPAG5 SPATA24 SPATC1L SPATS2 SPC24 SPC25 SPDL1 SPINDOC SPIRE2 SPMIP4 SPSB2 SRC SRM SRRT SRSF12 SSBP4 STARD6 STIL STIP1 STMN1 STX1A SULT1C2 SUPT3H SUSD1 SYNGR2 TAF1D TCF3 TCF7L1 TCOF1 TEAD4 TEDC2 TEN1 TFAP2E TFAP4 TGIF2 THAP8 THOC3 THOC5 TICRR TIGD1 TIMCC TIMELESS TK1 TLCD1 TMC2 TMED3 TMED9 TMEM101 TMEM106C TMEM121B TMEM141 TMEM147 TMEM201 TMEM237 TMEM278 TMEM97 TMEM98 TNFRSF4 TOMM40 TOMM40L TONSL TOP1MT TOP2A TOP6BL TPD52L2 TPX2 TRAF5 TRAIP TRIM28 TRIM59 TRIM65 TRIM71 TRIP13 TRIP6 TRMT1 TRMT112 TRMU TROAP TSEN54 TSPAN10 TTK TTLL4 TUBA1B TUBA1C TXNL4A TYMS TYRO3 TYSND1 UBD UBE2C UBE2S UBE2T UBE3D UCK2 UHRF1 UNC119 UNK UQCC3 UQCC6 UTP18 VEGFB VPS25 VRK1 WASF1 WDHD1 WDR4 WDR62 WDR76 WNK4 WSCD1 XRCC2 XRCC3 XTBD1 YDJC YWHAZ ZAR1L ZBTB12 ZHX1-C8orf76 ZNF233 ZNF239 ZNF296 ZNF391 ZNF496 ZNF581 ZNF589 ZNF70 ZNF74 ZNF787 ZNF850 ZWINT ZYX
Column: 41598_2018_20217_MOESM5_ESM.xlsx-Downregulated-Unnamed_1
Caption: 1027 genes were downregulated, in SMARCA2-high versus SMARCA2-low tumors (Supplementary Fig. S2; Supplementary Table **S6**)  Supplementary Table S6

Paper: PMC5794756 (part 2 of 3)
